Paper: PMC12367950
Source: Rummagene, which extracts columns of genes from supplementary tables. Genes are given as human symbols even where the study used another organism, and not in the table's order.

Column: 12035_2025_Article_4988.nxml-Table_1-PROTEIN_TARGET
Genes (5): GRIN2A SLC32A1 SLC17A7 GRIN2B GRM2
